Paper: PMC10806268 (part 52 of 167)
Source: Rummagene, which extracts columns of genes from supplementary tables. Genes are given as human symbols even where the study used another organism, and not in the table's order.

Column: mmc5.xlsx-h_all_v2022_1_Hs_symbols-Unnamed_140
Genes (1383): AARS2, ABAT, ABCB1, ABCB10, ABCC11, ABCC6, ABCC8, ABCG4, ABITRAM, ABL1, ACACB, ACAN, ACAP2, ACBD5, ACCSL, ACE, ACOT12, ACOT4, ACOX1, ACP5, ACSL1, ACSM6, ACTA2, ACTC1, ACVR1C, ACVR2B, ADAM9, ADAMTS18, ADAMTS6, ADAR, ADCY3, ADCY7, ADGB, ADGRB1, ADGRL1, ADGRL3, ADH1A, ADIPOQ, ADIPOR1, ADORA2A, ADRA2A, AGAP3, AGO2, AGT, AHCTF1, AKR1C3, ALDH1A2, ALDH1L2, ALDH2, ALK, ALOX5AP, ALPL, AMBN, ANAPC5, ANGPT1, ANGPT4, ANK1, ANKRD1, ANKRD2, ANKRD33, ANKRD42, ANO9, ANP32E, AP4S1, APC, APOA1, APOA2, APOA5, APOC1, APOE, APP, APPL1, APPL2, AR, ARAP1, ARB2A, ARC, ARF1, ARFGAP1, ARFIP1, ARG1, ARHGAP32, ARHGAP42, ARHGAP44, ARHGAP45, ARHGDIA, ARHGEF5, ARHGEF7, ARL2, ARL5B, ARPIN, ARRB2, ARV1, ASCC3, ASCL4, ASGR1, ASH1L, ASPA, ATF2, ATG13, ATG9A, ATP1B2, ATP2A2, ATP5ME, ATP6AP1, ATR, ATRN, AURKA, AURKB, AVPR1A, AXL, AZU1, B4GALT2, BAG3, BAIAP2L2, BANK1, BARD1, BAZ1B, BBS2, BCL2L1, BCL6, BCR, BDKRB1, BDNF, BEND3, BFSP1, BHLHE41, BHMT, BID, BIN1, BIRC6, BLM, BLOC1S1, BLOC1S2, BMP2, BMP3, BMP4, BMP7, BMPR1A, BMPR1B, BMX, BNIP3L, BOD1, BRCA1, BRCA2, BRCC3, BRD4, BRD7, BST1, BTK, BTNL9, C14orf39, C3AR1, C9orf72, CACNA1H, CACNA1S, CACNG5, CACNG7, CALCA, CALM1, CALR, CALR3, CAMK1D, CAMK2B, CAMK2N1, CAMSAP3, CAPRIN2, CAPZA2, CARD16, CARD18, CARS2, CASP3, CASP9, CASR, CASS4, CAT, CAV1, CAV3, CBR1, CBS, CCDC88A, CCDC88B, CCL11, CCL14, CCL19, CCL24, CCL28, CCL5, CCN2, CCND2, CCR1, CCR3, CCR7, CCSAP, CD1D, CD27, CD28, CD2AP, CD40, CD44, CD55, CD8A, CD96, CDC42, CDC42EP4, CDC73, CDCA5, CDH26, CDK1, CDKL3, CDON, CDS2, CEACAM6, CELA1, CENPO, CENPW, CEP89, CFAP410, CFAP58, CFD, CHCHD10, CHD1, CHEK1, CHFR, CHMP3, CHP1, CHRFAM7A, CHRNA7, CHTF8, CHTOP, CHUK, CILK1, CIROZ, CKS2, CLASP2, CLBA1, CLCN1, CLCNKB, CLDN17, CLEC4G, CLEC7A, CLIC1, CLIP1, CLPTM1, CLSTN2, CMA1, CMPK2, CMTM1, CNGB1, CNIH2, CNOT7, CNR2, CNTNAP2, CNTROB, COL11A2, COMMD1, COMMD10, COMP, COPG1, COPS8, CORO1A, CORO1B, CORO7, COX18, COX4I1, COX5B, CPB2, CPEB4, CPT1C, CRIPTO, CRLF3, CRYGD, CSDE1, CSF2, CSHL1, CSNK2A1, CST11, CSTF2, CTC1, CTHRC1, CTNNA1, CTNNB1, CTNND2, CTSB, CTSO, CTSS, CUBN, CUX1, CWC27, CX3CR1, CXCL16, CXCR4, CYB561, CYBA, CYCS, CYFIP1, CYLC1, CYP1B1, CYP24A1, CYP27B1, CYP2A6, CYP2S1, CYP3A43, CYP51A1, CYRIB, DAB2IP, DAG1, DAPK2, DBF4B, DBP, DCAF10, DCAF17, DCHS2, DDA1, DDB1, DDHD2, DDIT3, DDOST, DDR2, DDX18, DDX3X, DDX5, DEFA1, DEPTOR, DERL1, DGKG, DHCR24, DHCR7, DHX35, DHX37, DHX9, DIAPH1, DLC1, DLG4, DLG5, DLL1, DLST, DMRT1, DNA2, DNAH5, DNM1, DOK1, DOK3, DPEP1, DPP6, DRD2, DRD4, DRG2, DSG2, DSTYK, DUSP21, DUSP23, DUSP3, DUSP7, DXO, DYNLL2, ECD, ECM1, EDEM3, EDN1, EDNRA, EDNRB, EFHC2, EFNA4, EGFR, EHBP1, EHD2, EHMT1, EID2B, EIF2A, EIF2AK3, EIF2B5, EIF2D, EIF3M, EIF4A2, EIF5, ELANE, ELK1, ELMOD3, EMC10, EMD, ENTR1, EPB41L3, EPHA4, EPHB1, EPHB2, EPHB3, EPS8, EPX, ERBB2, ERC2, ERCC3, ESR1, EVI2B, EXD2, EXOC6B, EXOSC10, EXOSC4, EXTL3, EZH2, F2RL1, F2RL2, FAM162A, FAM3A, FANCG, FARSA, FASLG, FBXO2, FBXO5, FBXO7, FBXW7, FDXR, FECH, FFAR2, FGB, FGD1, FGD5, FGF11, FGF12, FGF13, FGF2, FGF20, FGF3, FGF4, FGF8, FGFR2, FGFR3, FIS1, FKBP1A, FKBP1B, FLRT3, FLT3, FN1, FNBP1, FOS, FOXF1, FOXL1, FRAT1, FREM2, FSHB, FXR1, FXYD1, FYCO1, FYN, FZD10, FZD5, FZD6, FZR1, G6PD, GAA, GABARAPL1, GALNT13, GALNT16, GALT, GAPDHS, GATA3, GATA4, GBA2, GCNT4, GDF10, GDF2, GDI1, GFPT1, GFUS, GGA3, GGTLC2, GH2, GHDC, GIGYF2, GINS2, GIT1, GJD3, GLA, GLI1, GLI2, GLI3, GLS2, GLUL, GNAI3, GNAQ, GNAT2, GNB1, GNB2, GNG13, GNG2, GNGT1, GNL3, GOLGA8R, GOLGB1, GPAT4, GPD1, GPER1, GPHB5, GPR137, GPR171, GPRASP1, GPRC5A, GPX3, GPX4, GRB2, GREM1, GRHPR, GRIA3, GRID2, GRIK4, GRIN2B, GRIP2, GRK2, GRK5, GRM2, GRM7, GSC, GSK3B, GSKIP, GSR, GSTM2, GSX1, GSX2, GTPBP1, GUCA1ANB-GUCA1A, H1-10, H1-4, H2AC15, H2AC18, H2BC13, H2BC26, H3-3A, H3C10, H3C13, H3C2, H3C4, H3C7, H4C1, H4C13, H4C4, HACD2, HACL1, HAGH, HAND1, HAND2, HAS1, HDAC5, HDAC8, HDLBP, HEPHL1, HERC2, HEY2, HHIP, HIF1A, HINFP, HIP1R, HLA-A, HLA-DPA1, HLA-DQA2, HLA-DRA, HLA-E, HLF, HLX, HMBOX1, HMCES, HMCN2, HMGB1, HMGN1, HNRNPC, HNRNPU, HOMER1, HOXA13, HOXA9, HOXD8, HRAS, HRG, HSCB, HSP90AA1, HSP90AB1, HSPA5, HSPA8, HSPB1, HSPD1, HTR1B, HTR1E, HTR2A, HTR2B, HTR2C, HTR3C, HTR5A, HTR6, HYCC2, IDE, IDH1, IFI6, IFNA10, IFNG, IFNGR1, IFNK, IFT172, IFT52, IFT54, IFT80, IGFBP1, IGFBP3, IHH, IKBKG, IL10, IL15, IL18R1, IL1B, IL1R1, IL1RAPL2, IL21R, IL23A, IL36R, IL5, IL7, ILK, IMMT, INAVA, INHBA, INO80, INS, INSIG1, IQGAP3, IRAG2, IRGM, IRS2, ISG20, ITGA6, ITGB1, ITGB3, ITPKA, ITPRIP, JAG1, JAG2, JAK2, JAK3, JAML, JKAMP, JUN, JUP, KAT2A, KAT7, KATNBL1, KCNA10, KCNA2, KCNA3, KCNB1, KCND1, KCNE1, KCNH2, KCNH7, KCNIP1, KCNJ8, KCNK17, KCNMA1, KCNT1, KCNU1, KCTD3, KDELR2, KDF1, KDM1A, KDM4C, KIF11, KIF18A, KIF1B, KIF24, KIF3A, KIF3B, KIF4B, KIF5A, KIR2DL3, KIRREL3, KLF12, KLF15, KLF7, KLHDC3, KLK13, KLK15, KMT2A, KMT5B, KMT5C, KNL1, KNTC1, KPNB1, KRAS, KRIT1, KRT18, KRT77, KRT86, KRTAP10-7, LAMC1, LARGE1, LARS1, LATS2, LBP, LCE3A, LCP1, LEF1, LETM1, LFNG, LGALS12, LGALS9, LGALS9B, LIF, LILRA5, LIMCH1, LIMK1, LLGL1, LMNTD1, LPIN1, LRAT, LRP12, LRP5, LRRC41, LRRK2, LSM11, LSM6, LTA, LUZP1, LY75, LYZL6, MAD2L2, MAFG, MAGT1, MAN1B1, MAN2A1, MAP1LC3A, MAP2K2, MAP2K5, MAP2K6, MAP3K20, MAPK1, MAPK14, MAPK9, MASTL, MAT1A, MAX, MBD3, MC2R, MC4R, MC5R, MCIDAS, MCM4, MCU, MEAF6, MECP2, MED1, MED12, MED9, MEF2C, MEGF8, MEIG1, MESP1, MET, METTL18, MEX3C, MEX3D, MFN2, MFSD2A, MGARP, MGAT2, MGAT4A, MGAT4D, MGAT5B, MIB2, MICU3, MKKS, MLKL, MMADHC, MMP10, MMP12, MMP2, MNAT1, MOGAT1, MORC4, MORF4L1, MOSPD2, MPDZ, MPHOSPH8, MRPL12, MRPL15, MRPS25, MSGN1, MSH2, MST1, MT1G, MTCH1, MTDH, MTNR1B, MTRR, MYO3B, NACC1, NAIP, NANOGP8, NANOS3, NAXD, NBN, NCK1, NCKAP1L, NDEL1, NDNF, NDUFA10, NDUFA13, NDUFA6, NDUFAF2, NDUFB10, NDUFB9, NDUFS2, NDUFS3, NDUFS8, NECAP2, NELFE, NF1, NFASC, NFATC2, NFKBIB, NGDN, NGEF, NGFR, NHERF1, NID2, NKAP, NKIRAS1, NKX3-1, NLGN3, NLGN4Y, NLRP2B, NOB1, NOBOX, NOG, NOP16, NOS1, NOS1AP, NOS2, NOTCH1, NOTCH2, NOX1, NOX5, NPAS4, NPHS1, NPPC, NPR1, NR1H2, NR1H4, NR2E1, NR6A1, NRCAM, NRIP1, NRP1, NRXN1, NRXN2, NSMAF, NSMCE2, NSUN2, NT5C1A, NTF3, NTNG2, NTRK1, NTSR1, NUCLEOLIN, NUMB, NUP153, NUP155, NUP35, OAZ2, OBSL1, ODAD4, OGT, OPRL1, OPRM1, OR10J5, OR10S1, OR11H6, OR2T6, OR52I2, OR5L1, OR7D4, OSR2, OTC, OTUD6A, OTUD7B, OVOL1, OXT, P2RX1, P2RX5, P2RX6, PACS2, PACSIN3, PAFAH1B1, PAFAH1B2, PAK2, PAK5, PARK7, PARP1, PARP9, PAX8, PBRM1, PCID2, PCNA, PDCD11, PDCD5, PDE12, PDE8B, PDGFC, PDGFRA, PDLIM3, PDPK1, PDX1, PERP, PF4, PGAP3, PHEX, PI4KA, PIERCE2, PIH1D1, PIK3CA, PIK3CD, PIM3, PIP4K2B, PIP4P1, PIP5K1C, PITPNM1, PITPNM2, PKIB, PKP1, PKP2, PLA2G2D, PLA2G4A, PLA2G5, PLA2G6, PLCB1, PLCB3, PLCD4, PLCG2, PLEK, PLEKHF1, PLEKHG5, PLEKHG6, PLEKHM2, PLOD2, PLP1, PLPP3, PLPP6, PLXNB3, POLB, POLDIP3, POLR2B, POM121, PPARA, PPARD, PPARGC1B, PPIC, PPIG, PPP1R12A, PPP1R3B, PPP2CA, PPP2R1B, PPP2R5B, PPP3CB, PPWD1, PRAG1, PREX1, PRKAA1, PRKAA2, PRKACG, PRKAG3, PRKCE, PRKCZ, PRKN, PRLH, PRNP, PRPS1L1, PRUNE1, PSCA, PSEN1, PSG9, PSMB11, PSMB2, PSMB3, PSMB5, PSMB8, PSMC1, PSMC5, PSMC6, PSMD1, PSMD12, PSMD3, PSMD6, PSME2, PSME4, PTGES3, PTGFR, PTK2, PTK2B, PTK6, PTK7, PTPN1, PTPN2, PTPN22, PTPN6, PTPRC, PTPRN2, PTX3, PWP1, PXN, PYDC2, RAB11FIP5, RAB21, RAB33B, RAB3A, RAB3B, RAB3GAP1, RAB40A, RAB5A, RABEP1, RACGAP1, RAE1, RANGRF, RAP1GAP2, RAP2A, RARG, RASA3, RASGRF2, RASSF2, RBCK1, RBPJ, RD3, RDH11, RDH12, RDX, REG3G, REG4, RELA, REST, RFC3, RGS1, RHOA, RHOG, RHOH, RHOU, RIMS1, RIOK2, RMC1, RMDN3, RMI2, RNASET2, RNF114, RNF126, RNF144A, RNF144B, RNF148, RNF212, ROCK1, ROM1, RP1, RPA2, RPL11, RPL12, RPL30, RPS17, RPS23, RPS6KA6, RRAD, RRM1, RRP7A, RSPH9, RSPO3, RTN4, RTN4R, RTRAF, RUFY3, RYK, S1PR3, SARM1, SBNO2, SCAI, SCARB1, SCCPDH, SCG3, SCNN1G, SCYL1, SDC4, SDF4, SDHA, SEC24D, SEMA3E, SEMA5A, SEMA5B, SEMA6A, SERPINA12, SERPINA4, SERPINB3, SERPINC1, SERPINE2, SERPINF1, SERPING1, SESN2, SESN3, SETX, SEZ6L, SF3B1, SFN, SFXN2, SH2B1, SH3BP1, SH3GL2, SH3RF1, SH3RF2, SHANK2, SHH, SHISA2, SIAH2, SIDT2, SIN3A, SIRPA, SIRT6, SKP1, SLAMF1, SLC12A2, SLC15A4, SLC16A1, SLC16A7, SLC16A8, SLC17A7, SLC1A1, SLC1A6, SLC20A1, SLC24A5, SLC25A12, SLC25A3, SLC26A3, SLC29A1, SLC2A10, SLC2A6, SLC30A5, SLC30A8, SLC34A3, SLC39A12, SLC39A13, SLC43A1, SLC47A1, SLC4A11, SLC51A, SLC5A3, SLC5A5, SLC6A11, SLC6A3, SLC6A4, SLC6A7, SLC7A1, SLC7A11, SLC7A8, SLC8A2, SLC8A3, SLC9A7, SLCO1B3, SLCO4C1, SLIRP, SLITRK6, SLX4, SMAD2, SMAD4, SNAI1, SNAP25, SNAPIN, SNCA, SNRK, SNRPD3, SNX27, SNX9, SOBP, SOCS2, SOCS5, SOWAHC, SOX11, SOX12, SOX21, SPATA2, SPATA32, SPC25, SPHK1, SPHK2, SPI1, SPICE1, SPINK1, SPRR2B, SPTBN1, SPTLC2, SRC, SREBF2, SRF, SRPK1, SRPK2, SRSF10, SRSF2, SSRP1, ST18, ST6GAL2, ST6GALNAC3, ST8SIA1, STARD8, STAT1, STAT3, STAT5A, STIM1, STIMATE, STING1, STK38, STK4, STMN3, STOML2, STOML3, STX12, SULF1, SUMO1, SUMO2, SUN1, SUV39H2, SWAP70, SYN1, SYNDIG1, SYNE1, SYT12, SYT17, SYT4, SYVN1, SZT2, TAAR2, TAAR8, TACR1, TACSTD2, TADA1, TAF9, TAFA3, TAGAP, TAS2R43, TAT, TBC1D14, TBC1D22B, TBC1D7, TBL1X, TBX3, TBX5, TCF7L2, TEFM, TENT2, TERF2IP, TESPA1, TET1, TEX11, TF, TFAP2C, TGFB1, TGFB2, TGFBI, TGFBR1, TGFBR3, TGIF2, TGM3, THBD, THBS1, THBS2, THOC2, THOP1, THRAP3, THY1, TICRR, TIGAR, TIPIN, TIRAP, TLE3, TLR1, TLR2, TLR4, TLR5, TLR7, TLR8, TM7SF3, TMC2, TMEM179B, TMEM38A, TMEM38B, TMEM9, TMIGD2, TNF, TNFRSF11B, TNFSF14, TNFSF18, TNN, TNNC2, TNNI1, TNXB, TOB1, TP53BP2, TPPP2, TRA2B, TRADD, TRAF3, TRAF6, TRAPPC1, TRAPPC4, TRERF1, TREX1, TRIM46, TRIM68, TRIM8, TRMT61A, TRPA1, TRPM1, TRPM4, TRPV2, TRPV6, TSG101, TSPO, TSPYL2, TTC8, TTI2, TTR, TUBB4B, TULP1, UBE2J1, UBE2K, UBL4B, UBQLN4, UBXN2B, UBXN8, UCN3, UCP2, ULK1, UNC13C, UQCC2, UQCR10, UQCRB, UQCRH, USP11, USP17L2, USP19, USP49, USP9X, VAMP8, VCAM1, VEGFA, VEGFC, VIL1, VIT, VPS37D, VSIR, VTCN1, VTI1A, WAS, WDR24, WDR45B, WDR6, WHAMM, WNK2, WNK3, WNT11, WNT2B, WNT3A, WNT4, WWC3, WWTR1, XBP1, XIAP, XRCC2, XRCC6, XRN2, YJU2, YTHDF2, YWHAB, YWHAZ, ZC3H11B, ZCCHC12, ZDHHC13, ZFP36L1, ZG16B, ZIC3, ZMIZ1, ZNF365, ZNF385A, ZNF609, ZNF827, ZPR1, ZSWIM3, ZZZ3

Column: mmc5.xlsx-h_all_v2022_1_Hs_symbols-Unnamed_141
Genes (1366): A2ML1, ABAT, ABCA12, ABCG5, ABI2, ABL1, ACACA, ACADL, ACAP2, ACBD3, ACE2, ACER1, ACOT7, ACOT8, ACP5, ACSL1, ACSM1, ACSS3, ACTB, ACTBL2, ACTC1, ACTL6B, ACTL8, ACTN1, ACVRL1, ADAM17, ADAMTS15, ADAMTS4, ADAMTS9, ADCY10, ADCY8, ADCY9, ADCYAP1R1, ADD1, ADIPOQ, ADM, ADPRS, ADRA2A, ADRA2B, ADRB1, ADRB2, AGER, AGRN, AGT, AGTPBP1, AKAP13, AKT1, ALDH1A3, ALG3, ALOX12B, ALS2CL, AMELX, AMIGO1, AMOT, ANAPC7, ANGEL1, ANGPT2, ANK2, ANKFY1, ANKLE2, ANKRD17, ANKRD27, ANXA1, ANXA2, APAF1, APC, APOA2, APOA4, APOB, APOC2, APOC3, APOE, APOL1, APPL1, AQP6, AQP7, ARAF, AREG, ARFIP2, ARHGAP28, ARHGAP30, ARHGAP31, ARHGDIB, ARHGEF11, ARL14EP, ARL6IP5, ARMC5, ARNT, ARR3, ARRB2, ARSK, ASB11, ASL, ASXL1, ATF3, ATF5, ATM, ATP13A5, ATP1A1, ATP1B3, ATP2B1, ATP5MC1, ATP5PF, ATP6V1B2, ATP7A, AVPR1A, AZU1, B3GNT3, B4GALNT3, B4GALT1, B4GALT2, B4GALT6, B9D2, BACE1, BAD, BATF3, BAX, BBS4, BCL6, BDNF, BECN1, BEST4, BID, BIK, BIN1, BMI1, BMP4, BMP6, BMP7, BMPR1B, BMPR2, BRCA1, BRCA2, BRDT, BRSK1, BTG2, C1QA, C1QBP, C5AR1, CACNA1G, CACNG4, CACTIN, CACUL1, CALCB, CALHM1, CAMKMT, CAPG, CAPN2, CAPZB, CARD16, CASP3, CASR, CAT, CATSPER4, CAV1, CAV2, CBFA2T2, CBL, CBS, CBX6, CCDC51, CCDC63, CCDC88A, CCDC88C, CCL11, CCL15, CCL19, CCL21, CCL24, CCN2, CCND1, CCNY, CCR1, CCR3, CCR4, CD109, CD28, CD2AP, CD34, CD40, CD40LG, CD46, CD86, CD8B, CDC25A, CDC42, CDC6, CDHR2, CDK5RAP1, CDK5RAP2, CDK5RAP3, CDK7, CDKL5, CDKN1A, CEACAM1, CENPK, CENPO, CEP162, CEP164, CEP57, CFAP418, CFLAR, CHGA, CHIT1, CHMP4C, CHMP6, CHP1, CHRM2, CHRNB4, CHSY1, CHTF18, CIT, CLCA1, CLCN2, CLCN3, CLDN12, CLEC12A, CLSTN1, CLTA, CLTCL1, CMA1, CNN2, CNOT12, CNOT2, CNOT6L, CNTD1, CNTN5, COBL, COBLL1, COCH, COG3, COL1A1, COL4A3, COPE, COX17, COX4I1, COX4I2, COX5B, COX7B2, COX8A, CPEB3, CPEB4, CPLANE2, CR1, CRACR2A, CRB2, CREBBP, CRLF1, CRLS1, CRX, CRYGS, CRYM, CSF2, CSF3, CSK, CSNK2B, CST3, CTNNA2, CTNNBIP1, CTRB1, CTSC, CTSD, CTSH, CTSS, CTSV, CUX1, CX3CL1, CX3CR1, CXADR, CXCL10, CXCL12, CXCL3, CXCL9, CYB5R4, CYBB, CYC1, CYFIP1, CYLC1, CYLC2, CYP26B1, CYP27A1, CYP2A7, CYP4A11, CYRIB, DAB2IP, DBNL, DCAF6, DCHS1, DCP2, DCTN1, DDB2, DDHD2, DDI2, DDRGK1, DDX17, DDX20, DDX28, DDX39B, DDX42, DDX49, DDX6, DECR2, DEFA3, DEFB103A, DEFB106B, DEFB126, DEGS1, DENND1A, DENND1B, DEPDC5, DGKA, DGKH, DGKZ, DHCR24, DHPS, DHRS3, DHRS7B, DHX15, DHX36, DHX9, DIP2A, DIP2B, DIS3L, DKK1, DLG1, DLG5, DLGAP5, DLL1, DLL4, DMD, DNA2, DNAAF4, DNAH1, DNAH8, DNAI3, DNAJB13, DNAJB2, DNAJC15, DNAJC5, DNAL1, DND1, DNTT, DOCK1, DPF2, DPYSL2, DRAXIN, DRD1, DRD3, DSP, DUSP19, DUSP8, DUT, DVL1, DYNC1H1, DYNC2H1, DYNC2I2, ECHDC2, EDN1, EDN3, EFNA1, EFNA3, EFNB2, EGR1, EGR2, EHD2, EHMT1, EIF1AX, EIF3E, ELAPOR1, ELK3, ELOA2, ELOVL2, ELOVL6, EML4, EML5, ENO1, ENO2, ENPP1, ENTPD7, ENY2, EOMES, EP300, EPB41L4A, EPC2, EPGN, EPHA4, EPHA5, EPHB2, EPHB3, EPO, EPRS1, ERBB2, ERBB3, ERCC1, ERCC6, ESCO2, ETS1, ETV2, EVL, EXOSC7, EXT1, EZR, F2RL1, FAH, FAM168A, FAM89B, FANCB, FAT3, FBXL6, FBXO11, FER1L5, FERRY3, FGF1, FGF10, FGF11, FGF12, FGF13, FGF14, FGF19, FGF3, FGF5, FGF6, FGF9, FGFR1, FGFRL1, FGG, FGR, FHL5, FIS1, FKBP15, FKBP6, FLACC1, FLCN, FLNA, FMN1, FN1, FOXG1, FOXJ1, FOXK1, FOXL1, FOXO1, FOXO3, FOXP3, FOXP4, FRZB, FSTL4, FTMT, FURIN, FXYD3, FYTTD1, FZD1, FZD3, FZD8, G0S2, G6PD, GABBR1, GABRB3, GAL, GAL3ST1, GAL3ST3, GALNT18, GARIN2, GAS6, GATA6, GBA3, GBP1, GBX2, GCGR, GCM1, GCN1, GCNT3, GDF3, GDF9, GEMIN5, GEN1, GFAP, GGT6, GH1, GHR, GHSR, GIT1, GIT2, GJA1, GLDC, GLI3, GMIP, GNAS, GNAT1, GNAZ, GNB2, GNG11, GNG2, GNG7, GNRHR, GORAB, GPAM, GPC2, GPD1, GPD2, GPLD1, GPM6A, GPRC5B, GPS2, GPX4, GRB7, GREB1L, GREM1, GRIA3, GRIA4, GRID2, GRIK5, GRIN2C, GRK5, GRK6, GRM3, GRN, GSDMD, GSK3A, GSK3B, GUCA1ANB-GUCA1A, GZF1, H1-5, H2AB2, H2AC15, H2AC19, H2AC4, H2BC7, H3-3B, H3C11, H3C12, H3C2, H3C3, H4C11, H4C2, H4C3, H4C7, H6PD, HACD1, HACD3, HAMP, HAND2, HAS2, HBEGF, HCN3, HDAC4, HDAC8, HECTD3, HES5, HEYL, HFE, HGS, HGSNAT, HIGD2A, HIP1R, HK2, HKDC1, HLA-B, HLA-DPB1, HLA-DQB1, HLA-DRB1, HLA-E, HLA-F, HLX, HMGB1, HMGB3, HMGCS1, HMGN3, HMOX1, HNF1A, HNRNPAB, HNRNPF, HOMER2, HOXA10, HOXA2, HOXD9, HPGD, HPX, HRAS, HRG, HRH2, HSD17B12, HSP90AA1, HSPD1, HSPG2, HTR1F, HTR2A, HTR5A, HTR6, HTRA2, HUS1B, HYAL2, ICE1, ICOS, ID2, IDE, IDI2, IDNK, IER3IP1, IFI16, IFNA13, IFNAR1, IFNE, IGF1, IGF2, IGFBP3, IGFBP5, IKBKG, IL13, IL18, IL18R1, IL1A, IL21, IL22RA2, IL23A, IL4, IL5RA, IL6, IL9, ILK, ING2, INHBA, INPP5A, IP6K1, IQGAP1, IRAK3, IRAK4, IRF2, IRGM, IRS2, ITGA1, ITGA11, ITGA6, ITGAV, ITPK1, ITPKA, ITSN1, JAG1, JAGN1, JKAMP, JMJD4, JPH1, JUNB, KAT6B, KAT7, KAT8, KCNA1, KCNA4, KCNA5, KCNAB3, KCNB1, KCND1, KCND2, KCNE2, KCNH7, KCNJ2, KCNK18, KCNQ1, KCNRG, KDM7A, KDM8, KEAP1, KHDC3L, KHK, KIAA0319, KIF17, KIF26A, KIF5B, KIFAP3, KIFC1, KLF9, KLHDC3, KLHL24, KLHL3, KLK8, KLRC1, KLRK1, KMT2C, KMT2E, KMT5A, KMT5B, KPNA5, KPNB1, KRAS, KRT1, KRT19, KRT39, KYAT1, LAMC2, LAMP2, LARP1, LCE3B, LDHAL6A, LDLR, LEF1, LEFTY2, LFNG, LGALS3, LIF, LIG1, LIN7C, LINGO1, LMBRD1, LMNB1, LOC102724971, LPAR3, LPCAT3, LRP5, LRRC4, LSM14A, LSM14B, LSM6, LST1, LTF, LYN, LYST, LYZL4, MACROH2A1, MAJIN, MAP1A, MAP1B, MAP1S, MAP2K2, MAP2K7, MAP3K1, MAP4K2, MAP4K3, MAP4K5, MAP9, MAPK10, MAPK11, MAPK14, MAPK15, MAPK3, MAPKAP1, MAPRE1, MAPT, MAST1, MBTD1, MCF2, MCM5, MCOLN2, MCOLN3, MDGA1, MDH1, MED28, MEIS2, MEMO1, MESP2, MFHAS1, MFSD2A, MGAT3, MICAL3, MICU2, MITF, MLST8, MMD, MME, MMP11, MMP2, MN1, MPV17L, MRPS12, MSH4, MST1, MT1E, MT1H, MTCH2, MTCL1, MTERF1, MTF1, MTM1, MTMR14, MTMR9, MTPN, MTTP, MTUS1, MUS81, MXRA5, MYH6, MYO18A, MYO5A, MYO9B, NABP1, NAIP, NAP1L1, NAV2, NBAS, NCBP1, NCK1, NCOA6, NCOR1, NCOR2, NDUFA13, NDUFA7, NDUFAB1, NDUFB10, NDUFS3, NDUFV1, NDUFV2, NEK7, NFAM1, NFKBIL1, NHLRC3, NIBAN1, NLRC3, NLRP10, NLRP12, NMB, NME1, NME8, NOD2, NOG, NOMO3, NONO, NOS1, NOS3, NOTCH1, NOTCH3, NOX5, NPPC, NPR1, NPR3, NPY5R, NQO1, NR0B2, NR4A2, NSD1, NSMCE2, NSUN6, NTF4, NTN5, NTRK3, NUDT21, NUP62, NUP85, NUP93, NUPR1, NYAP2, OGFRL1, OGT, OPN1SW, OR10H4, OR13C4, OR1C1, OR1L4, OR2A4, OR2M5, OR51E1, OR51S1, OR5D14, OR5T2, OR6T1, OR7G1, OR8B8, OSBP, OSBPL7, OSR1, OSR2, OTOF, OTOP1, P2RX2, P2RX4, P2RX6, P2RX7, P2RY4, PABIR1, PACS2, PAF1, PAFAH1B1, PAK3, PARK7, PARP1, PARP15, PARP16, PAXIP1, PBRM1, PCCA, PCID2, PCK1, PDCL3, PDE4B, PDGFA, PDGFB, PDGFRB, PDXP, PDZD8, PER1, PER2, PFKFB2, PFN4, PGF, PGLS, PHC3, PHIP, PI4KB, PIEZO1, PIK3C2B, PIK3C3, PIK3CB, PIK3R3, PIKFYVE, PIM3, PINX1, PITHD1, PITPNB, PKD1, PKD2, PKDCC, PKIA, PKMYT1, PKN1, PLA2G10, PLA2G2F, PLA2G3, PLA2G4C, PLA2G4E, PLAT, PLCG2, PLCL2, PLD6, PLEK2, PLG, PLIN2, PLK3, PLXNB1, PM20D2, PML, PMS2, PNKP, PNP, PNPLA1, PNPT1, PODN, POLR2C, POLR3GL, POMK, POP4, POR, POU4F2, PPARD, PPARG, PPARGC1B, PPIAL4F, PPID, PPM1A, PPP2CA, PPP2R2B, PPP2R5A, PPP2R5C, PPP2R5E, PPP3CA, PPP3CB, PPP3R2, PPT1, PRDX3, PRDX6, PRKACA, PRKAG1, PRKAG3, PRKAR1A, PRKCE, PRKCG, PRKCZ, PRKD2, PRKDC, PRKN, PRMT2, PROC, PRRT1, PRSS2, PSEN1, PSEN2, PSG11, PSIP1, PSMA2, PSMB10, PSMB3, PSMB5, PSMC3, PSMD10, PSMD12, PSMD13, PSMD4, PSMD6, PSRC1, PTAFR, PTGES2, PTK2, PTK6, PTPN2, PTPN4, PTPRQ, PTPRS, PTTG1IP, PUM2, PYGB, R3HDML, RAB25, RAB29, RAB3IP, RAB4A, RAB5A, RAB8A, RABL2B, RABL3, RAC2, RACGAP1, RAET1G, RAET1L, RAP1B, RAP2B, RASA3, RASSF2, RB1CC1, RBM15B, RBM46, RC3H1, RETN, RFFL, RFLNA, RFNG, RGCC, RGN, RGPD1, RGPD4, RGS2, RHOA, RHOB, RHOBTB2, RIC1, RICTOR, RILP, RIN2, RNASEK, RND1, RNF125, RNF135, RNF149, RNF180, RNF185, RNF20, RNF8, ROBO1, ROCK1, ROCK2, ROGDI, RORA, RPGRIP1L, RPL13A, RPL35A, RPL36, RPLP1, RPS18, RPS24, RPS27L, RPS4X, RPS6KA1, RPS6KA2, RPS6KC1, RPS7, RPTOR, RRAS2, RRM1, RS1, RSPO4, RTEL1, RUNX1T1, RXFP1, RYR1, RYR2, S100A10, S100A14, SAP130, SAP18, SAPCD2, SARM1, SCARA5, SCGB1A1, SCRIB, SCRT2, SDC1, SDHB, SEC16A, SEC23A, SEMA4C, SEMA5A, SEMA6A, SEPTIN14, SERPINA12, SERPINB1, SERPINB5, SESN2, SEZ6L2, SF3A2, SFN, SFRP1, SFXN2, SGK1, SH3GL3, SH3RF2, SHLD2, SHTN1, SIK2, SIN3A, SIRT1, SKI, SLAIN1, SLAMF8, SLBP, SLC10A1, SLC11A1, SLC12A3, SLC15A4, SLC17A6, SLC19A1, SLC1A2, SLC1A3, SLC1A7, SLC20A1, SLC24A4, SLC25A11, SLC25A12, SLC26A2, SLC27A4, SLC2A12, SLC2A14, SLC30A10, SLC33A1, SLC35B4, SLC35D3, SLC35G1, SLC39A10, SLC39A14, SLC39A6, SLC41A1, SLC4A4, SLC4A8, SLC6A1, SLC6A12, SLC6A14, SLC6A18, SLC6A6, SLC6A8, SLC71A1, SLC7A11, SLC7A3, SLC8A1, SLC9A1, SLIT2, SLITRK3, SLU7, SMAD3, SMAD5, SMARCA2, SMC1A, SMC6, SNAP29, SNCA, SNRPD1, SNRPE, SNX12, SNX4, SOAT2, SOCS4, SOCS7, SORCS2, SOX12, SOX13, SOX2, SP100, SPDYE4, SPG11, SPIC, SPP1, SPRED1, SPSB1, SQLE, SRC, SRGAP2, SRI, SRSF1, SRSF7, SSR3, ST3GAL1, STAC, STARD9, STAU1, STK3, STK4, STRADA, STX5, STX7, SUN1, SUV39H2, SVBP, SVIP, SWAP70, SYNCRIP, SYNJ1, SYNPO2L, SYPL2, SYT1, TAAR1, TAAR6, TACR2, TACSTD2, TADA2B, TAF1, TAF10, TAF5L, TAF9B, TAFA5, TARDBP, TAS2R31, TASOR, TBC1D10C, TBC1D13, TBC1D17, TBC1D19, TBC1D2B, TBC1D3, TBC1D9, TBX18, TCF7L2, TCL1B, TEAD2, TECTA, TERF2IP, TEX101, TEX14, TFAP2B, TFAP4, TFRC, TGFB2, TGFB3, TGFBR2, THBS1, THBS4, THOC3, TIAM1, TICAM1, TIMM44, TINAG, TLE1, TLL1, TLR2, TLR4, TMBIM6, TMC6, TMED10, TMEM135, TMEM18, TMEM50A, TMF1, TMOD4, TMPO, TNC, TNFRSF14, TNNC1, TNNI2, TNRC6B, TP53, TP53INP2, TP73, TPM1, TPM4, TPX2, TRAF5, TRAPPC12, TRAPPC4, TRIB3, TRIM28, TRMT112, TRMT5, TRPC5, TRPM8, TSC1, TSPAN14, TSPAN6, TSPO, TSPYL6, TTBK2, TTL, TTPA, TTPAL, TUB, TUBA3E, TUBB2B, TUBB8B, TUBGCP2, TULP3, TWIST1, TYRP1, U2AF2, UBB, UBC, UBE2C, UBE2G1, UBE2J1, UBE2N, UBQLN2, UBXN2A, UBXN8, UCN3, UFM1, UGGT1, UGT2A2, UHMK1, UIMC1, UMPS, UNC13A, UPF1, UQCRC1, USF1, USH1C, USH1G, USO1, USP17L2, USP30, USP9X, UTP15, VAPA, VEGFA, VEGFB, VGF, VPS28, VPS35, VPS37A, VPS54, VRK2, VTI1A, VWA8, WDR19, WDR33, WDR48, WDR73, WDR82, WHAMM, WNK4, WNT10B, WNT2B, WNT3A, WNT9B, XPO5, XRCC3, YEATS4, YPEL5, ZAP70, ZBTB14, ZBTB7B, ZC3H12A, ZCCHC4, ZDHHC12, ZFP36L1, ZGRF1, ZHX2, ZNF177, ZNF236, ZNF302, ZNF354A, ZNF692, ZNF786, ZNF827, ZNF836, ZPBP2, ZSWIM2
